Paper: PMC12711092
Source: Rummagene, which extracts columns of genes from supplementary tables. Genes are given as human symbols even where the study used another organism, and not in the table's order.

Column: pbio.3003560.s012.xlsx-Increased-Unnamed_13
Genes (95): SRM, CFAP418, STOML2, HSP90AA1, TRPV5, ADK, IFT88, PIR, IFT54, EEF2, IFT140, HSPA4L, CAMK2G, PRKG2, IFT27, IFT57, DARS1, RAB23, DRG1, ABCF3, PRKAA2, IFT80, NME1, HACD3, KPNA6, YARS1, ANK2, NARS2, MECR, IPO7, NAP1L1, IFT52, CAND1, KARS1, EIF4A2, JMJD7, ACLY, ADH7, ISYNA1, GARS1, IFT172, VWA5A, PRDX4, IFT74, PPIP5K1, PRMT1, ATP2B3, IFT20, IFT22, EPRS1, DRC12, PRMT7, AP2A2, TARS3, CFAP57, NXN, GMPS, HARS1, UXS1, ABCF1, RO60, PANK4, NAXD, DYNC2I1, TGDS, IFT81, VARS1, IFT46, WDR19, KIFAP3, CIRBP, PRPS2, UCKL1, LARS1, ABCF2, IPO4, IDH2, CCT8, WARS1, BZW1, KIFC3, PECR, IFT56, STIP1, SHMT2, SARS1, WDR5, WDR35, DYNC2I2, AHCY, KIF3A, IFT38, IFT122, DYNC2H1, AARS1

Column: pbio.3003560.s012.xlsx-Decreased-Unnamed_13
Genes (47): PRKG2, CFAP119, POC1B, AK5, CFAP97, UBL3, CFAP73, MAPK7, LSM14A, PRKACB, ANKRD28, NLE1, NIPBL, SMPD2, POSTN, ITIH5, PDE1B, CDKL5, TTN, ANK2, MOK, PCLO, WDR38, ABCA3, CCNB3, GAPDH, TTLL9, EDF1, APAF1, CYB5D1, SARM1, ACSS2, ANK1, KLC1, CAMK1D, ARVCF, PKM, ANKRD17, NEFH, ABCA5, PKHD1L1, TRO, RPS4X, RPS9, LRRC74A, KIF7, BRSK2

Column: pbio.3003560.s013.xlsx-Positives_2_Fold-Human_Homologue
Genes (14): KCNB2, NPHP3, CCNB3, PKM, CAMK1D, CAMK2G, IFT74, CFAP206, LRRC57, EEF2, CFAP57, DNAI4, ODAD3, IFT43
